Gene lists read by software from the paper's tables and supplementary files (Rummagene). Names were converted to human gene symbols, whatever the organism studied; row order is not kept.

Genes (6): FOXP3 IL10 IL17A IL6 TNFRSF11B TNFSF11
Column: srep30998.nxml--Gene
Caption: Primer sequences (Hylabs, Israel) and probes (Applied Biosystems) used for amplification are depicted in **Table 1**  Primer sequences and probes used for PCR amplificationIFN-γIL-17AIL-10HprtRORγτFOXP3IL-6RANKLOPG

Paper: PMC4969594
